Paper: PMC5789682
Gene lists read by software from the paper's tables and supplementary files (Rummagene). Names were converted to human gene symbols, whatever the organism studied; row order is not kept.

Column: 13293_2018_Article_167.nxml--Gene
Caption: pathogenesis. The list of VUS identified in the 46,XY cohort is shown in Table **2**  List of VUS in candidate genes found in the cohort of 32 46,XY DSD patientsTOX2DUSP15NKD2CNGA1PTK2BESPNSMOC2ADAMTS16FBLN2NIPAL1CYP26B1SPRY4MYBL1ETV4LGR5
Genes (15): PTK2B TOX2 SMOC2 NIPAL1 MYBL1 NKD2 LGR5 CYP26B1 ESPN DUSP15 FBLN2 CNGA1 ADAMTS16 ETV4 SPRY4

Column: 13293_2018_167_MOESM2_ESM.xlsx-Genes-Differentially_expressed_genes
Caption: fold change greater than 1.5. Out of these 515 genes, 308 were underexpressed and **2**  Genes differentially expressed between B6-YB6 and B6-YPOS males. All 515 differentially expressed genes (column 1) either underexpressed or overexpressed (column 3) in B6-YPOS males with corresponding fold change difference (column 2) are shown. The table also contains the DSD-specific gene list used to filter exome variants (column 4) as well as which genes are common between two lists (column 5). (XLSX 30 kb)
Genes (494): COL9A3 SERPINE2 OAS2 GJB1 CCDC182 ABTB2 CEMIP GABRB1 CBLN4 CCL25 SERPINB6 KLHL5 ANGEL1 ADM SPRR2D KCNIP1 FZD9 CERS1 SMPX MRO BHLHA15 LIPG GPR55 SPRY2 SLC7A2 COCH LEFTY2 SLMAP SH2D4A FGF9 FGF1 KCTD12 FGFR2 SYT13 DUSP6 DUSP15 SLC45A4 TRIM47 GBP3 CYP11A1 RTN1 SPRY4 DHH IBSP TMEM141 CHCHD10 IRS2 GLDN TNS4 GPR157 BMERB1 MAL2 TINAGL1 PANK1 SPOCK2 STX11 HPGD SIGLEC5 CFAP96 WNT11 SOX6 TXNDC2 MT3 PTPRE CTTNBP2 TMEM40 PHLDA2 INSYN2B PTPN7 AP1M2 TENT5B MFSD2A RGN S100A8 CTXN3 MOAP1 JAML RCAN1 MGARP CSPG4 GDNF KRT20 FOXR1 ADCYAP1R1 SIGLEC12 CDKN1A GFRA1 SMTNL2 WNT9B RERG MIXL1 AKR1B10 GSTM2 TRIM50 LPCAT2 LRATD1 COL12A1 MYBL1 ITGB8 DBNDD1 PROKR2 WSCD1 PARM1 GNG13 SYNJ2 MALL FOXJ1 NGFR SLC16A4 CFTR CLDN4 RSPO1 REN SPATA2L SPP1 PET117 PTK2B KLHDC7A GBP2 CALY KCNIP2 RNASET2 TNFRSF12A CHST4 DCAF12L2 PLAC1 MAPK13 LGR5 AKR1C3 VGLL2 GSTM1 C9orf152 DCAF12L1 WFDC13 ADAMTSL2 PLBD1 H4C6 DUSP4 SACK1G PTGDS TGOLN2 DUSP14 HSD17B3 PLD1 NUP62CL AGPAT4 TESC CTRB1 PIPOX RAB20 MAMLD1 LMO4 SH2B2 TMEM174 WNT4 PDZD7 MASP1 SHBG APH1B FST SOCS2 AIF1 NEDD9 WNT9A VAMP5 SMOC2 BCAR3 IFITM3 STAR TRANK1 TMEM114 ANKH VSTM4 CITED4 CPM CEND1 ALDH1A1 APBA1 GTF2A1 PCBD1 PPARGC1A ADTRP SPACA6 C11orf65 BMP2 PITX2 RORC GALNT14 SIGLEC10 RNASE1 PAQR8 RPRM AQP5 IDI1 HAS2 ST3GAL4 AMH ZFHX2 FSTL4 NR4A1 CNGA1 TMEM200B TOX2 POPDC3 OPTC GK5 SCRN1 TCEA3 CHRM4 DEFB119 MCTP1 C16orf89 TTC38 VDR COL27A1 TRNP1 ZNF703 GPR20 GAS7 SSTR3 SOHLH2 CYP27A1 TPD52L1 MYBPHL ISG15 NRN1 MMD2 EGFL6 SEMA3D QPRT H2AC14 IGF1 H2BC11 ADAM8 DKK1 ART3 KYAT3 SPMIP4 HSD17B11 CPNE8 ADHFE1 CAMK2N1 CDH9 RTN4RL1 MTERF1 HAS3 NECAB3 NPB NTF3 SLC30A5 TMEM150C FRMD6 LRRC75B LIAT1 LZTS1 PPP2R2B RASGEF1B WFDC1 TMEM184A DIRAS2 RNF152 CITED1 TMEM171 PITPNM3 MYL4 TMEM220 VAV3 PAK3 NIM1K ATP1A2 PLA2G5 NR4A3 ERBB3 LHX1 SLITRK1 AFAP1L2 GABRA4 ELFN1 CCL2 TPH2 SCRT2 SPRR1A CRYL1 SLC16A7 SOX8 RHPN1 STUM HCN4 CDO1 TCF21 EMILIN3 EGR1 FBLN2 WIPF3 MSX2 EDN2 DYNLT1 FJX1 FBXL22 RND2 BHLHE40 ZAR1 NMUR2 MYLK3 NLRP4 TSHR COL18A1 ZNF277 PDE2A MICAL2 HPSE PITPNM2 SPINK4 SH3BGR CA12 SLC1A6 KCNK2 SLC68A1 LAMA4 TAFA5 LRP4 CSGALNACT1 PGP PPP1R3C NPY1R HS3ST1 PNLIPRP1 CBS MMP2 ISX SMIM10L2A EPS8 SCX MID1IP1 SFXN3 EPHA4 SALL3 COL9A2 IRF7 LBX2 IL17RD GAL3ST1 SLC37A2 SOD3 SLC26A7 RASL12 RNF223 IRX3 HSD3B1 ATG9B NGEF FOXL2 ACAP1 ETV5 ELFN2 TRIM14 FOXS1 H2BC3 ENPP1 JUN FAM178B PTCHD1 MSX1 RBKS COQ8A GALR3 ASNS BARX2 CDKN1B CPT1B PLCH1 SOX9 DCT RNF128 NKD2 CDKN1C EPHB6 ETV4 GXYLT2 LDLRAD4 SLCO3A1 PLIN1 ENTREP1 SPSB1 ORC1 TUBB3 SP5 REC8 AQP1 PLA2G2F AARD PRRT4 TSPAN33 PLCB2 CFAP161 GRAMD2A KCND2 EPX TBX20 DHDH TMEM59L H3C11 TLX2 LRRC25 CMKLR1 CNTNAP1 PDZD2 AUTS2 RASGRP1 IL15 PDK4 EYA1 GATM GRIN2C AHNAK CGA TAF7L CLDN8 SEMA4A CGN H1-1 TENT5C INF2 PGLYRP1 NODAL EIF3J TNFAIP6 CBLN1 DTNA PPP1R16B CYBRD1 COL9A1 HSD11B2 TSPYL5 ACVR1C ISLR2 ADAMTS16 CSPG5 BRICD5 REL CST9 SLC6A4 PPP1R36 FHDC1 AHSG MORN1 TYRO3 CHRNB4 MAFF EFHD2 SLC7A11 CYP26B1 HSD17B13 SEMA5A CPLANE2 PAG1 AGTR1 LYPD6B PRSS53 KCNJ12 SOX10 PLEKHA4 EFCAB10 GPRC5A H1-4 ACAT2 ABCB1 NEU3 NIPAL1 POPDC1 NIPAL4 C8orf88 JUNB RELT ANKRD63 DKK4 WIF1 AMD1 PMEPA1 TGM3 ONECUT1 COL2A1 PPARA ESPN TSPAN15 ACTR6 EREG GSG1L CHST1 CCN2 KCNG4 TGFA KIF19 EFHD1

Column: 13293_2018_167_MOESM2_ESM.xlsx-Genes-DSD_Gene_list_used_to_filter_exome_variants
Genes (274): CEP41 DHCR24 HS6ST1 TDRD7 ZDHHC7 HOXD10 SDCCAG8 PROKR2 AHR POU1F1 CYP11B1 GNRHR TMEM70 MEF2B GHRHR HSD3B2 NHERF2 RPS4X CLCN4 NKAIN2 RSPO1 BBS7 NR2E3 COQ2 RAB3GAP2 TTC8 BBS10 IGFALS HBA2 COL2A1 TCF21 PHF6 LHX4 CHD7 LHB MKKS BMP7 ITGB3 ELAVL4 TRA2A KDM5D LHX9 RET UGT2B17 DNMT3L COX14 TRIM32 INSRR PROP1 PDE11A TAC3 NCOA2 LHX3 CYP11A1 FGFR2 SRD5A2 CCDC28B TMEM67 CAPN5 DMRT2 PSMC3IP MTHFR GNRH1 CLTCL1 BBS12 G6PC2 INSR FANCM FGF8 MNX1 POR TTR IGF1R ARX SOX10 HJV TNXB FSHB MAGEB2 TRPC6 ACP5 BNC2 FANCG RPS4Y1 INHBB CRH NR5A1 WWOX BBS5 SHOX TP63 GAL UGT2B28 POLG ALMS1 WDPCP STAR KISS1R MKS1 HTR2A FSHR ZFX LEP PCSK1 NPHS2 CYP11B2 GPC3 SLC6A4 TFR2 XG BBS1 BRCC3 TPH2 PGR SOD2 HESX1 LHFPL5 ESRRA MAGEL2 RFXAP CEP290 POLR3A EHD1 CYP17A1 ZFY LZTFL1 SOX3 RPL35A SRD5A1 DGKK SLC29A3 SIL1 GATA5 FOXL2 HSD17B3 DHCR7 ARL6 PLCB3 ANOS1 FLNA HOXA13 ARL13B INSL3 LATS1 NR3C1 SMPD3 AMHR2 MYO1E TSPYL1 STAT5B NR4A1 ZFPM2 PKD1 ZDHHC21 INHBA LMNA NR2C1 AKR1D1 CYB5A SDHB KIF7 POLR3B NDUFS4 NMT2 PLLP GNAS CITED2 CYP7B1 FREM2 LEPR DMRT1 BMPR1A FOXF2 FKBP4 F9 SALL1 CBX2 HEXB MSC HOXA4 MC4R NR0B1 DHH SOX9 DISC1 LIPE THRB TTC21B AMH GATA4 MAP3K1 TACR3 SRY RPGRIP1L AR PROK2 MAOA AKR1C2 HBB CSF2RA MTCP1 BBS2 TAB2 WT1 LIG4 ESR1 TPI1 LHCGR FGF9 TUB HTR3A IRF6 NSMF MID1 ATRX FGF10 BBS4 KCNJ5 NPC1 FGFR1 ERCC3 WNT4 KRT86 EPHX1 HFE ERCC5 ATM AKR1C4 HAMP BMP4 NOS1 GLYCTK FGFR3 EFNB1 PEX2 STS MAGEB1 OTX2 CGNL1 WDR11 BBS9 NEDD4 MTMR1 HBA1 MEN1 SMPD2 ZEB2 MAMLD1 DCAF17 FANCA CYP21A2 MBTPS2 HES1 CUL4B FEM1C ATF3 MAP3K4 NDN PDE8B CYP19A1 SAT1 HOXB6 RCN2 HSD11B2 NCOA4 TRIM37 AUTS2 ESR2 SRD5A3 SOX2 VANGL2 KISS1 DND1 SPO11

Column: 13293_2018_167_MOESM2_ESM.xlsx-Genes-Genes_in_common
Genes (21): HSD11B2 TPH2 DHH MAMLD1 NR4A1 FGFR2 SLC6A4 STAR WNT4 PROKR2 HSD17B3 CYP11A1 FGF9 COL2A1 FOXL2 SOX10 AUTS2 RSPO1 TCF21 AMH SOX9
